Source: Rummagene, which extracts columns of genes from supplementary tables. Genes are given as human symbols even where the study used another organism, and not in the table's order.

Genes (79): TP73, PHACTR2, CST1, RBP5, ATP10A, GLIS3, NLRP2, NTM, WT1, ZDBF2, SGCE, PEG10, MCTS2, COPG2, KIF25, ERAP2, FAM50B, BLCAP, KCNQ1, LRRTM1, GDAP1L1, WIF1, NAP1L5, LIN28B, SLC22A3, PHLDA2, OSBPL5, AXL, L3MBTL1, LPAR6, DLGAP2, DGCR6L, DLK1, MKRN3, LRP1, GRB10, TFPI2, ZFAT, RB1, GNAS, MAGI2, IGF2, SLC67A1, ZIM2, ADTRP, UBE3A, DGCR6, RHOBTB3, SGK2, NAA60, ZNF597, ZC3H12C, SLC22A2, KCNK9, INPP5F, ANO1, CPA4, CDKN1C, DLX5, PEG3, SMOC1, ZNF215, DIRAS3, MEST, MAGEL2, NNAT, INS, DNMT1, DSCAM, PLAGL1, RTL1, DDC, PPP1R9A, ZNF331, TP53, CALCR, NPAP1, KLF14, NDN
Column: 10020_2020_253_MOESM2_ESM.xlsx-Table_S2-Table_S2_Imprinted_genes_and_placental_imprinted_differentially_methylated_regions_DMRs_curated_from_GeneImprint_and_OTAGO_databases
Caption: Placental DNA was assessed on the Infinium Omni**2**  Additional file 2. Additional Tables S1–S8

Genes (128): NDN, AGBL3, ITGA8, RB1, PACS2, PTK2B, DPP6, SNU13, ZC3H12C, RNF144B, CD83, G0S2, CYP2E1, ART5, IL12RB2, CHD7, GAL, RAB7A, CCDC71L, NDRG4, DNAJB5, SCIN, RAPGEF5, ZNF396, EXD3, CACNA1E, MELTF, PRDM11, DLEU7, NAP1L5, TBC1D30, TIGAR, C3orf62, FAM149A, C6orf47, COL26A1, PTGDR, BANK1, TNR, EPHA10, CMTM3, KLHL1, SNRPN, KRABD3, PTCHD3, MKRN3, SPHKAP, FGF12, PRMT2, PISD, MCCC1, THAP3, CCM2L, LIN28B, INSYN2A, NYAP1, PLG, NPY, FAM20A, RASGRF1, MDGA1, ZFP90, TMPRSS3, N4BP2L1, DIRAS3, LIAT1, ANO8, PLAGL1, GET1, DNMT1, MAGEL2, GRB10, ZNF597, PEG3, FDFT1, MLKL, CLEC3A, GRM2, TNFRSF11A, JMJD1C, FGF8, TRAPPC9, GADL1, ZNF629, ST8SIA1, MOCS1, FAM50B, JAKMIP1, ZNF331, HECW1, NAV2, ACOT11, DCAF10, C1orf216, SPRN, SLC30A3, ZDBF2, KCTD17, NNAT, GLIS3, SIX2, RPN1, DNAH7, PDE4D, IGF1R, SEPTIN4, RNF141, RHOBTB3, NRL, SORD, ZNF354C, HTR5A, GRID2, ERLIN2, TAF4, MAPK8IP1, L3MBTL1, SIAH1, MCTS2, HGF, ZNF763, LRRK1, INPP5F, CYP24A1, RGMA, AKR7A3, ARVCF, PCSK9
Column: 10020_2020_253_MOESM2_ESM.xlsx-Table_S2-Unnamed_1
Caption: Placental DNA was assessed on the Infinium Omni**2**  Additional file 2. Additional Tables S1–S8

Paper: PMC7792164
